Paper: PMC12172362
Source: Rummagene, which extracts columns of genes from supplementary tables. Genes are given as human symbols even where the study used another organism, and not in the table's order.

Column: 12711_2025_Article_977.nxml-Table_4-Unnamed_12
Genes (35): KCNK1 CLN3 GRSF1 PTK7 ATP2B2 PSCA CABS1 ELOVL2 GHR PAAF1 SLC37A1 SIK3 ABTB2 DGAT1 TONSL IQANK1 MYO10 MGST1 ADCK5 PPP3CA MTARC1 RAI1 IL27 EFNA1 CCDC57 PLD6 RAB5C VPS13B DCST1 CPSF1 DAPK2 NCOA6 SLC22A8 ANKH CCSER1
